Paper: PMC8524787
Source: Rummagene, which extracts columns of genes from supplementary tables. Genes are given as human symbols even where the study used another organism, and not in the table's order.

Column: v1.xml-TABLE_1-Target
Genes (7): GDNF, IL10, IL17A, IL6, NGF, TRPA1, TRPV1
